Paper: PMC8607722 (part 20 of 20)
Source: Rummagene, which extracts columns of genes from supplementary tables. Genes are given as human symbols even where the study used another organism, and not in the table's order.

Column: 40246_2021_368_MOESM3_ESM.xlsx-genelist-Unnamed_2
Caption: We have used single-cell RNAseq data from **3**  Additional file 3. Supplementary Tables - 4, 10, 13, 14, 17, 18, 19
Genes (524): ABCC9, ABCD1, ABCD4, ABHD5, ACAD9, ACOX1, ACSF3, ACTB, ACTG1, ACVR1, ADAR, ADGRG1, ADSL, AFF2, AGA, AGPAT2, AGTR2, AHCY, AHI1, AK1, AKT3, ALDH18A1, ALDH3A2, ALDH5A1, ALG1, ALG12, ALG3, ALG6, AMER1, AMT, ANK2, ANK3, ANKH, ANKRD11, ANO5, ANTXR1, AP1S2, AP3B1, APAF1, APTX, ARFGEF2, ARHGEF9, ARID1A, ARID1B, ARL6, ARSL, ARX, ASL, ASPA, ASPM, ASXL1, ATP1A2, ATP2A2, ATP6V0A2, ATP7A, ATR, ATRX, ATXN1, AUH, AUTS2, B3GLCT, BBS1, BBS10, BBS12, BBS2, BBS4, BBS5, BBS7, BBS9, BCKDHA, BCKDHB, BCOR, BCS1L, BLM, BRAF, BSCL2, BUB1B, CA2, CACNA1A, CACNA1C, CASK, CBS, CC2D2A, CCBE1, CCDC22, CCDC39, CDH15, CDK5RAP2, CDKL5, CDON, CELSR1, CEP152, CEP290, CEP41, CHAT, CHD2, CHD7, CHKB, CHRND, CLCN7, CLN8, CNTNAP2, COG8, COL4A1, COL4A2, COLEC11, COQ2, COQ8A, CPAP, CREBBP, CRPPA, CTNNB1, CUBN, CUL3, CUL4B, CYB5R3, D2HGDH, DARS2, DBT, DCX, DDHD2, DHCR24, DHCR7, DISC1, DKC1, DLD, DLG3, DMD, DNAH5, DNMT3B, DOCK8, DPAGT1, DPM1, DPYD, DYM, DYNC1H1, DYRK1A, EFTUD2, EHMT1, EIF2AK3, EIF4G1, ELOVL4, EP300, EPHA5, EPHB2, ERBB4, ERCC2, ERCC3, ERCC5, ERCC6, ERCC8, ESCO2, ETFB, ETHE1, EXOSC3, EXT1, FANCB, FANCD2, FBN1, FGD1, FGFR2, FGFR3, FH, FKRP, FKTN, FLG, FLNA, FMR1, FOXG1, FOXP1, FOXP2, FRAS1, FTO, FTSJ1, FUCA1, GABRA1, GABRB3, GALE, GALT, GAMT, GATM, GCH1, GDI1, GFAP, GJC2, GK, GLDC, GLI2, GLI3, GLRA1, GMPPB, GNAS, GNPAT, GNRHR, GNS, GP1BB, GPC3, GPHN, GRIA3, GRIN2A, GRIN2B, GRM1, GSS, GUSB, HAX1, HCCS, HCFC1, HDAC4, HDAC8, HESX1, HLCS, HMGA2, HNRNPU, HOXA1, HPD, HPRT1, HRAS, HSD17B10, HUWE1, ID1, IDS, IDUA, IFT172, IGF1, IKBKG, IL1RAPL1, INPP5E, IQSEC2, IRS1, ITGB3, ITPR1, KANK1, KANSL1, KAT6B, KCNA1, KCNJ10, KCNJ11, KCNQ2, KCNQ3, KCNT1, KCTD7, KDM5C, KDM6A, KIF11, KIF7, KIFBP, KIRREL3, KIT, KMT2A, KMT2C, KRAS, L1CAM, L2HGDH, LAMA2, LAMC3, LAMP2, LARGE1, LCT, LIG4, LRP1, LRP2, MAN2B1, MANBA, MAP2K1, MAP2K2, MAPT, MAT1A, MBD5, MBTPS2, MCCC1, MCCC2, MCOLN1, MCPH1, MECP2, MED12, MEF2C, MGAT2, MID1, MKKS, MLH1, MLYCD, MMAA, MMACHC, MMADHC, MMUT, MOCS1, MOCS2, MPDU1, MPDZ, MPLKIP, MSH6, MTMR2, MTR, MTRR, MVK, MYCN, MYH9, MYO1E, MYO3A, MYT1L, NAGA, NAGLU, NBN, NDE1, NDP, NDUFS1, NDUFS2, NDUFS4, NDUFS8, NDUFV1, NECTIN1, NEDD4L, NEU1, NF1, NFIA, NFIX, NHS, NIPBL, NKX2-1, NLGN1, NLGN4X, NLRP3, NOG, NOTCH3, NPHP1, NR0B1, NR4A2, NRXN1, NSD1, NSDHL, NSUN2, NTRK1, OBSL1, OCA2, OCLN, OCRL, OFD1, OPHN1, ORC1, OTC, PAFAH1B1, PAK3, PANK2, PARP1, PAX6, PC, PCDH19, PCNT, PDE4D, PDHA1, PEPD, PEX1, PEX10, PEX13, PEX26, PEX5, PEX7, PGAP2, PGK1, PHF21A, PHF6, PHF8, PHGDH, PIGV, PLCB1, PLP1, PMM2, PNKP, PNP, POLG, POLR3A, POLR3B, POMGNT1, POMT1, POMT2, PORCN, POU1F1, POU3F4, PPM1D, PPOX, PRODH, PRPS1, PSEN1, PTCH1, PTCHD1, PTDSS1, PTEN, PTPN11, PYCR1, RAB18, RAB27A, RAB3GAP1, RAB3GAP2, RAF1, RAI1, RARS2, RASGEF1B, RBFOX1, RFT1, RFX3, RNASEH2A, RNASEH2B, RNASEH2C, ROGDI, RP2, RPGRIP1L, RPS6KA3, RTEL1, RUNX1, RYR1, RYR2, SALL1, SATB2, SBF1, SCN1A, SCN2A, SCN8A, SCO2, SDHA, SERAC1, SETBP1, SHANK2, SHANK3, SHH, SHOC2, SHOX, SHROOM4, SIL1, SIX3, SKI, SLC12A6, SLC16A2, SLC17A5, SLC25A15, SLC26A9, SLC2A1, SLC33A1, SLC35C1, SLC4A4, SLC6A3, SLC6A8, SLC7A7, SLC9A6, SMAD4, SMARCA2, SMARCA4, SMARCB1, SMARCE1, SMC1A, SMOC1, SMPD1, SMS, SNAP29, SOS1, SOX10, SOX2, SOX3, SOX5, SPG7, SPRED1, SPTAN1, SRCAP, SRD5A3, SRGAP3, STRA6, STS, STXBP1, SUCLA2, SUOX, SURF1, SYN1, SYNE1, SYNGAP1, SYP, TAT, TBC1D24, TBR1, TCF4, TFAP2A, TGFBR1, TGFBR2, TGIF1, THRB, TIMM8A, TMEM237, TMEM67, TNK2, TOR1A, TPK1, TPO, TRAPPC9, TREX1, TRIM32, TRPM6, TSC1, TSC2, TSPAN7, TTC8, TTN, TUBA1A, TUBB2B, TUSC3, TWIST1, UBE2A, UBE3A, UBR1, UPB1, UPF3B, VLDLR, VPS13B, VPS39, WDR11, WDR19, WDR45, WDR62, XPA, YWHAE, ZDHHC9, ZEB2, ZFHX4, ZFYVE26, ZIC2, ZNF41, ZNF674

Column: 40246_2021_368_MOESM3_ESM.xlsx-housekeeping_genes-Supplementary_Table_10C_List_of_housekeeping_genes
Caption: We have used single-cell RNAseq data from **3**  Additional file 3. Supplementary Tables - 4, 10, 13, 14, 17, 18, 19
Genes (498): ABCA10, ABCA13, ABCA6, ABCA9, ABCB5, ABCC10, ABCC11, ABCC12, ABCC3, ABCG5, ABCG8, ABHD1, ACAD10, ACP4, ACSF3, ADAM2, ADAM28, ADAM7, ADCY10, ADCY4, ADGRE1, ADGRE2, ADGRE3, ADGRG4, AGR3, AGXT2, AKNAD1, AKR1B15, ALDH3A1, ALOX15, ALOXE3, ALPI, ALPK2, ALS2CL, AMZ1, ANKAR, ANKLE1, ANKMY1, ANKRD26, ANKRD30A, ANKRD33, ANKRD36, ANO7, AOX1, APLF, APOB, ASMT, ATAD3B, ATM, ATP10B, ATP13A5, ATP7B, ATP8B3, ATP8B4, AXDND1, BCO2, BEST3, BNIP5, BPIFB4, BRCA2, C11orf65, C1orf87, C6, C9, CACNA2D4, CAMKMT, CARD14, CARD6, CATSPERB, CCDC148, CCDC15, CCDC150, CCDC157, CCDC158, CCDC17, CCDC191, CCDC27, CCDC57, CCDC62, CCDC66, CCDC73, CCDC77, CD109, CD1A, CD1E, CD36, CDH16, CDH26, CDK15, CEP128, CEP152, CEP162, CES1, CES5A, CFAP43, CFAP58, CFHR4, CFHR5, CFTR, CGN, CHEK2, CHIA, CILP, CLCA2, CLCN1, CLCNKA, CLNK, CMYA5, CNKSR1, COL19A1, COL21A1, COL22A1, COL7A1, CORIN, CPA3, CPB1, CPLANE1, CPO, CR1L, CSPP1, CWH43, CYP11B2, CYP4A11, CYP4F11, CYP4F3, DCHS2, DCST1, DDIAS, DIAPH3, DMBT1, DMGDH, DNAAF8, DNAH1, DNAH10, DNAH2, DNAH5, DNAH7, DNAH8, DNAH9, DNASE2B, DNHD1, DQX1, DRD5, DSC3, DUOX1, DUOX2, DYNC2H1, DYTN, DZANK1, DZIP1L, ECT2L, EFCAB5, EFCAB6, EME2, ENGASE, ENPEP, ENPP3, EPSTI1, ERAP1, ERAP2, ERCC6, ERICH6, ERN2, EVPL, EXD1, F11, FAAH2, FAM151A, FAM194C, FBF1, FCRL3, FCRL5, FER1L6, FGL1, FLG2, FMN1, FMO5, FPGT-TNNI3K, FRMD1, FRMPD2, FSCB, FYB2, FYCO1, GALNT5, GALNTL5, GANC, GBP3, GCKR, GIPR, GJA10, GLB1L3, GP2, GP6, GPR179, GPRC6A, GPT, GSDMA, GUCY2C, GYS2, HABP2, HAL, HEATR4, HELB, HEPHL1, HHIPL2, HK3, HMCN1, HPS3, HRG, HRNR, HYAL4, ICAM3, IGFN1, IGSF10, IGSF22, IL31RA, IL3RA, IMPG1, IQUB, IRAK3, ITGB6, ITIH1, ITPRID1, KBTBD12, KCNG4, KCNH6, KCNV2, KEL, KIAA1614, KIF16B, KIF24, KIF2B, KIF4B, KIF6, KPRP, KRABD3, KRT15, KRT24, KRT27, KRT82, LAMA1, LBP, LILRA1, LMNTD2, LPA, LRRC27, LRRC66, LRRIQ1, LRRIQ3, LTF, LTK, LY75, MACC1, MASP2, MCF2L2, MCTP2, MEGF6, MEP1B, MGAM, MICAL2, MINDY4, MLKL, MMP1, MMP10, MMP8, MOK, MS4A14, MSH4, MSLN, MSR1, MST1R, MYBPC2, MYH1, MYH13, MYH15, MYH3, MYH6, MYH8, MYO18B, MYO1A, MYO1H, MYO3A, MYO3B, MYO7A, MYOM3, NAALAD2, NBPF10, NEK5, NIBAN1, NLRC3, NLRP12, NLRP13, NLRP14, NLRP8, NLRP9, NLRX1, NOD1, NOD2, NOX5, NPHP4, NRAP, ODAD2, ODAM, OTOGL, OTOP1, OVCH1, OVCH2, PAPLN, PCDHB7, PCK2, PDIA2, PEAR1, PHLDB3, PIGN, PIK3C2G, PIWIL3, PKD1L1, PKD2L1, PKDREJ, PKHD1, PLA2R1, PLB1, PLCXD1, PLD1, PLEKHG4B, PLEKHH2, PMFBP1, PMS2, PODNL1, POLN, POLQ, PPFIBP2, PPL, PRB2, PRDM9, PRSS36, PSG9, PTH2R, PTPN22, PTPRH, PXDNL, PZP, QRICH2, RAD51AP2, RASSF6, REDIC1, RGL3, RGS22, RIPOR3, ROS1, RPGRIP1, RPGRIP1L, RPTN, RTTN, SAXO1, SAXO5, SCIN, SCN10A, SCN11A, SEC14L3, SEC16B, SEMG1, SEMG2, SERPINB12, SERPINB3, SH2D4A, SH3TC1, SH3TC2, SHOC1, SI, SIGLEC1, SLC10A1, SLC10A2, SLC12A3, SLC12A8, SLC14A2, SLC17A3, SLC18A1, SLC22A1, SLC22A10, SLC22A13, SLC22A16, SLC22A25, SLC22A9, SLC26A4, SLC2A7, SLC34A1, SLC38A6, SLC4A9, SLC5A4, SLC5A9, SLC6A18, SLC6A19, SLC7A13, SLCO1B1, SLFN11, SLFN13, SOAT2, SPAG16, SPAG17, SPATA31G1, SPATA31H1, SPEF2, SPINK5, SSX1, STAB2, STAP2, STKLD1, STXBP4, SYT8, TAS1R2, TCHH, TCN1, TDRD6, TEKT3, TEKT5, TEP1, TEX14, TEX15, TEX9, TG, TGM5, TGM6, THADA, TINAG, TJP3, TLL2, TLR1, TMC2, TMC3, TMCO4, TMEM67, TMPRSS15, TMPRSS7, TMPRSS9, TNFRSF10A, TNFRSF13B, TNN, TOGARAM2, TOP1MT, TRIM42, TRIM48, TRPA1, TRPM1, TRPM8, TRPV1, TRPV3, TSBP1, TTC21A, TTC23, TTC31, TTF2, TXLNB, TYR, UGT2B10, UGT2B11, ULK4, UMODL1, USH2A, USHBP1, USP29, USP40, USP50, USP6, VWCE, WDR27, WDR35, WDR64, WDR72, WDR90, WDR93, WNK4, XDH, XIRP1, XIRP2, XYLB, ZAN, ZGRF1, ZNF100, ZNF107, ZNF132, ZNF208, ZNF214, ZNF215, ZNF226, ZNF233, ZNF343, ZNF347, ZNF425, ZNF426, ZNF440, ZNF534, ZNF596, ZNF611, ZNF804B, ZNF846, ZRANB3, ZSCAN5B

Column: 40246_2021_368_MOESM3_ESM.xlsx-Marker_genes-Supplementary_Table_13_List_of_known_marker_genes
Caption: We have used single-cell RNAseq data from **3**  Additional file 3. Supplementary Tables - 4, 10, 13, 14, 17, 18, 19
Genes (192): AANAT, ABLIM1, ACOT11, ACSBG1, ACSL6, ACSS1, ADD3, ADGRV1, AGT, AHCYL1, AHCYL2, ALDH1A1, ALDH1L1, ANKDD1A, APC, AQP4, ARHGAP5, ARHGEF12, ARHGEF26, ARHGEF4, ASPH, ASPNAT, ATP13A4, ATP1A2, ATP1B2, BCL2, BMPR1B, BYSL, CABLES1, CACHD1, CACNB2, CADM1, CAMK2G, CARMIL1, CCR7, CDHR3, CEP85L, CHPT1, CLDN10, CLU, CMTM5, COL5A3, CPE, CRB1, CST3, CTNNA2, CTNND2, DCLK2, DDAH1, DIO2, DLC1, DNAH7, DOCK7, DTNA, EFNA5, ENTPD2, ESRRG, ETNPPL, ETS1, F3, FABP7, FAM184A, FAT3, FGFR3, FMN2, FOXO1, FUT9, FZD2, GABRA2, GABRB1, GJA1, GJB6, GLI3, GLIS3, GLUD1, GLUL, GNA14, GPC5, GPM6A, GRAMD1C, GRAMD2B, GSTA4, HIF3A, HMG20A, HPSE2, HSPA2, HSPB6, HTRA1, INTU, ITIH3, ITSN1, KANK1, LCAT, LCN2, LGR4, LIFR, LPP, LRIG1, LRP4, LRRC3B, MACF1, MAPK10, MAPK4, MAST4, MED12L, MEIS2, MGAT4C, MGST1, MKLN1, MMD2, MSI2, MT2A, MT3, NCAN, NDRG2, NEBL, NFATC3, NHSL1, NKAIN4, NRG3, NTRK2, NTSR2, OLFM2, PAMR1, PARD3, PARD3B, PCSK5, PDE7B, PDZRN3, PITPNC1, PLA2G7, PLPP3, PLXNB1, PON2, PREX2, PRKCA, PRKD1, PRODH, RANBP3L, RBMS3, RERG, RFX4, RGMA, RGS20, RLBP1, RORB, RYR3, S1PR1, SASH1, SERPINE2, SFXN5, SHROOM3, SLC16A2, SLC1A2, SLC1A6, SLC25A18, SLC25A28, SLC25A46, SLC39A11, SLC39A12, SLC4A4, SLC6A11, SLC7A10, SLC7A11, SLCO1C1, SLIT1, SNPH, SOCS3, SORBS1, SPON1, SRR, STON2, SYNE1, SYNM, TCF7L2, TEAD1, TNIK, TPCN1, TPD52L1, TRIL, TRPM3, TRPS1, TTYH1, VAV3, VIM, WIF1, WNT3, WWOX, ZFHX4, ZHX3, ZNF98, ZNRF3

Column: 40246_2021_368_MOESM3_ESM.xlsx-Marker_genes-Unnamed_1
Caption: We have used single-cell RNAseq data from **3**  Additional file 3. Supplementary Tables - 4, 10, 13, 14, 17, 18, 19
Genes (216): A2M, ABCC4, ABR, ADAM28, ADAP2, ADRB2, AEBP1, AFF1, AIF1, AKAP13, ALDH1A2, ANKRD44, ANKS1A, AOAH, AP1B1, APBB1IP, APPL2, ARHGAP12, ARHGAP15, ARHGAP22, ARHGAP25, ARHGAP26, ARL15, ATM, ATP2C1, ATP8B4, B2M, B3GNT5, BIN2, BLNK, BNC2, C1QA, C1QB, C1QC, C3, C5AR1, CACNB4, CAMK1D, CAPZB, CCL3, CCL4, CCR5, CCRL2, CD180, CD53, CD74, CD86, CEBPA, CELF2, CHD9, CLEC10A, CLEC3B, CMTM6, COLEC12, CPED1, CSF1R, CSF2RA, CSF3R, CTSS, CX3CR1, CYFIP1, CYRIB, CYTH4, DDX5, DIAPH2, DOCK2, DOCK8, EGR1, ENTPD1, EPB41L2, ETV6, EVL, FAM177B, FGD4, FLI1, FMNL3, FOS, FOXN3, FOXP2, FRMD4A, FTL, FYB1, GNB4, GPR183, GPR34, GRB2, HCK, HDAC9, HIVEP3, HPGDS, HS3ST4, IFI16, IFNGR1, IKZF1, IL10RA, IL21R, IL6ST, IMMP2L, INPP5D, ITGAM, ITGAX, ITGB5, JAZF1, KCNQ3, LAG3, LAIR1, LAPTM5, LDLRAD4, LHFPL2, LPAR6, LPCAT2, LRCH1, LRRK1, LTC4S, LY86, LYN, LYST, MAFB, MBNL1, MCF2L2, MED13L, MEF2A, MEF2C, MGAT4A, MIS18BP1, MKNK1, MRC1, MRC2, MTHFD1L, MYO1F, NAV3, NIPBL, OLFML3, P2RY12, P2RY13, P2RY6, PAG1, PALD1, PCNX2, PDE3B, PF4, PIAS1, PIK3R5, PKN2, PLCG2, PLCL2, PLXDC2, PTAFR, PTGS1, PTPRC, PTPRE, PTPRJ, RAP1A, RAPGEF1, RASAL2, RASGEF1C, RBM47, RGS10, RHBDF2, RUBCNL, RUNX1, RUNX2, RYR1, S100A9, SALL1, SAMSN1, SAT1, SDCCAG8, SDK1, SFMBT2, SH3KBP1, SH3RF3, SKAP2, SKI, SLC2A5, SLC4A7, SLCO2B1, SMAP2, SNX29, SORL1, SPHK1, SPIDR, SPRED1, SRGAP2, SRGAP2B, SRGAP2C, SSBP2, ST6GAL1, STAG1, STING1, SUSD3, SYK, SYNDIG1, TAB2, TBC1D22A, TBC1D4, TBC1D5, TBXAS1, TCIRG1, TFF3, TGFBR1, TGFBR2, TLN2, TMEM119, TMSB4X, TREM2, UCP2, USP15, USP53, USP6NL, UVRAG, VAV1, ZFAND3, ZFHX3, ZNF710, ZNRF2

Column: 40246_2021_368_MOESM3_ESM.xlsx-Marker_genes-Unnamed_2
Caption: We have used single-cell RNAseq data from **3**  Additional file 3. Supplementary Tables - 4, 10, 13, 14, 17, 18, 19
Genes (261): ABCA2, ABCA8, ACER3, ADAMTS4, ADIPOR2, AGPAT4, AGTPBP1, AK5, AKAP6, ALCAM, AMER2, ANK3, ANKIB1, ANLN, ANO4, AOPEP, APLP1, ARAP2, ARHGAP21, ARRDC2, ARSG, ASPA, ATG4C, ATP10B, ATP8A1, AUTS2, BACE1, BCAS3, BIN1, C10orf90, CARNS1, CCDC88A, CDK18, CDK19, CERCAM, CHN2, CLASP2, CLDN11, CLDN14, CLDND1, CLMN, CNDP1, CNTF, CNTN2, CNTNAP4, COBL, COL4A5, COLGALT2, CREB5, CRYAB, CTNNA3, DAAM2, DBNDD2, DDC, DIP2B, DIP2C, DLG1, DLG2, DNAJC6, DNM3, DOCK10, DOCK5, DOCK9, DPY19L1, DPYD, DUSP15, EDIL3, EFNB3, ELL2, ELOVL7, EML1, ENOX1, ENPP2, ENPP6, ERBIN, ERMN, EXOC6B, FA2H, FAM107B, FAM13C, FAR1, FASN, FMNL2, FOLH1, FRMD4B, FRYL, FTH1, FUT8, GAB1, GALC, GAMT, GJB1, GJC2, GJC3, GLDN, GNAI1, GPM6B, GPR37, GPR62, GPRC5B, GRID1, GSN, HAPLN2, HDAC11, HECW2, HEPACAM, HHIP, HIP1, HIPK2, HS3ST5, IL33, IQGAP1, ITGB4, JAM3, KCNH8, KIF13B, KIF6, KLHL2, KLHL32, KLK6, LAMP2, LANCL1, LDB3, LIMCH1, LIPA, LMTK1, LPAR1, LPGAT1, MAG, MAGI2, MAL, MAN2A1, MAP4K4, MAP4K5, MAP7, MBNL2, MBP, MCAM, MOB3B, MOBP, MOG, MTUS1, MVB12B, MYO1D, MYO1E, MYRF, NALCN, NCOA7, NEO1, NFASC, NFE2L3, NINJ2, NIPAL4, NKAIN2, NPC1, NT5DC1, OLIG3, OMG, OPALIN, OSBPL1A, OTUD7A, PALM2AKAP2, PCDH9, PCSK6, PDE1A, PDE1C, PDE8A, PEX5L, PHLDB1, PHLPP1, PIP4K2A, PKP4, PLAAT3, PLCL1, PLD1, PLEKHH1, PLLP, PLP1, PNPLA2, POLR2F, POU3F1, PPM1H, PPP1R12B, PPP1R14A, PPP1R16B, PPP2R2B, PRKCZ, PRUNE2, PSEN1, PTBP2, PTK2, PTMA, PTPRD, PTPRK, PXK, QDPR, RAPGEF5, RETREG1, RNASE1, RNF13, RNF130, RNF220, RYBP, S1PR5, SAMD12, SCD, SEC14L5, SECISBP2L, SELENOP, SEMA4D, SGK2, SGK3, SH3GL3, SHROOM4, SHTN1, SIK3, SLAIN1, SLC12A2, SLC24A2, SLC25A19, SLC25A29, SLC25A38, SLC44A1, SLC5A11, SLCO1A2, SLCO3A1, SORT1, SOX8, SP7, SPOCK3, SPP1, SRCIN1, ST18, SUN2, SYNJ2, TCF12, TF, TJP1, TMEFF2, TMEM125, TMEM144, TMEM165, TMEM278, TMEM63A, TMTC2, TRIM2, TSPAN15, TSPAN5, TTLL7, TYRO3, UGT8, USP54, VLDLR, VRK2, WSB1, ZDHHC20, ZDHHC9, ZEB2, ZFYVE16, ZNF536, ZNF638

Column: 40246_2021_368_MOESM3_ESM.xlsx-Marker_genes-Unnamed_3
Caption: We have used single-cell RNAseq data from **3**  Additional file 3. Supplementary Tables - 4, 10, 13, 14, 17, 18, 19
Genes (106): ABHD2, ADARB2, ADGRL3, ANKRD28, ARPP21, ASAP1, ASCL1, ASTN2, ATRNL1, BCAN, BRINP3, C1QL1, C1orf21, CA10, CASK, CCDC50, CDH10, CDO1, CHL1, COL11A1, COL9A1, CSMD1, CSMD2, CSMD3, CSPG4, CSPG5, CTTNBP2, DAB1, DCC, DPP6, EPN2, ETV5, FHIT, GPR158, GPR17, GRIK1, GRIK2, HS6ST3, IL1RAP, KAT2B, KAZN, KCNIP3, KCNIP4, KIF13A, KIF26B, LAD1, LDLRAD3, LRP1, LRP1B, LRRC4C, LRRN1, LRRTM3, LRRTM4, MATN4, MDGA2, MEGF11, MMP16, MPPED2, NAV1, NEU4, NLGN1, NLGN4X, NLGN4Y, NNAT, NOVA1, NRCAM, NTN1, OPCML, PCDH7, PDGFRA, PDZD2, PDZRN4, PEAK1, PLPPR1, PTPRG, REV3L, RIN2, SAMD4A, SCD5, SEMA5A, SERINC5, SEZ6L, SGCZ, SHC3, SLC24A3, SLC25A47, SLC35F1, SMOC1, SORCS1, SOX6, SPATA6, STK32A, SULF2, TANC2, TAOK3, TMEM100, TNK2, TNR, TRIO, USP24, UST, VCAN, XYLT1, ZEB1, ZFPM2, ZNF462

Column: 40246_2021_368_MOESM3_ESM.xlsx-Marker_genes-Unnamed_4
Caption: We have used single-cell RNAseq data from **3**  Additional file 3. Supplementary Tables - 4, 10, 13, 14, 17, 18, 19
Genes (50): AAK1, ABAT, ACSL4, ADAM12, AKAP8L, CACNG2, CALB1, CCK, CHN1, CNRIP1, CNTNAP2, DDN, DIPK1B, DISP2, DLGAP1, DYNC1I1, DZANK1, EML5, FRRS1L, GABBR2, GAD1, GNL3L, GRIA4, HAP1, ICAM5, KCNC1, KCNMA1, MAGEE1, MATN2, NCALD, NEFH, NICN1, NRGN, NRSN2, PABPN1, PACSIN1, PCSK2, PRPH, RBFOX3, RGS17, RORA, SCAMP1, SCN2B, SCN8A, SLC17A7, SLC1A1, SYNPR, TCEAL3, VGF, ZCCHC12

Column: 40246_2021_368_MOESM3_ESM.xlsx-composition_of_LOF-Supplementary_Table_14_Composition_of_LOF_genes_neuronal_non_neuronal
Caption: We have used single-cell RNAseq data from **3**  Additional file 3. Supplementary Tables - 4, 10, 13, 14, 17, 18, 19
Genes (47): ARHGAP15, ARHGAP21, ARHGAP5, ARHGEF4, C10orf90, CELF2, CHL1, CHN2, CLDND1, COL5A3, CTNNA3, DIP2C, DOCK2, DOCK5, DTNA, FRYL, GLUL, HIVEP3, ITSN1, KANK1, KAT2B, MED13L, MTUS1, MYO1E, NEBL, PARD3B, PCSK6, PDGFRA, PDZRN4, PLXNB1, PRUNE2, SCN7A, SH3KBP1, SIK3, SKI, SLC5A11, SMAP2, TANC2, TCF12, TCF7L2, TGFBR2, TMTC2, TRIO, USP15, USP54, USP6NL, ZFHX3

Column: 40246_2021_368_MOESM3_ESM.xlsx-composition_of_LOF-Unnamed_1
Caption: We have used single-cell RNAseq data from **3**  Additional file 3. Supplementary Tables - 4, 10, 13, 14, 17, 18, 19
Genes (21): ANKRD55, BCL11A, CACNA2D3, CAMK2A, CDK14, CUX2, DGKD, GRIN2B, NBEA, NEFH, NR3C2, NRSN2, OSBPL3, RELN, SCN8A, SLIT2, TBR1, TH, THSD7A, THSD7B, VIP

Column: 40246_2021_368_MOESM2_ESM.xlsx-DbLOF-Unnamed_12
Caption: search to identify variants relevant to ASD. The ASD variant data were compiled from **2**  Additional file 2. Supplementary Tables - 1, 2, 3, 5, 6
Genes (824): A2ML1, ABCC2, ABCF1, ABLIM2, ACAA2, ACACB, ACTL7A, ACTRT1, ACYP1, ADAM18, ADAM33, ADAMTS20, ADAMTS9, ADARB1, ADGRB1, ADGRD1, ADGRE3, ADNP, ADSS2, AFF3, AFM, AGBL1, AGPS, AHDC1, AIRE, AJM1, AK1, AKAP9, AKR1D1, ALG1, ALG10B, AMBP, AMOTL1, AMPD1, ANAPC15, ANK2, ANKRD31, ANKRD36C, ANKRD55, ANKRD60, ANO5, ANO9, AP1G2, APBB1, APH1A, APMAP, APOL4, ARHGAP15, ARHGAP21, ARHGAP30, ARHGAP36, ARHGAP44, ARHGAP5, ARHGEF3, ARHGEF4, ARID1B, ARID3B, ARID5B, ARMC2, ARRDC1, ARSD, ARVCF, AS3MT, ASAH2, ASB14, ASB17, ASB4, ASH1L, ASPM, ASXL3, ATG2A, ATP10D, ATP13A2, ATP1A1, ATP1B1, ATP2C2, ATP6V0A2, ATP6V1D, ATR, AXL, AZGP1, B4GALNT1, B9D1, BAZ2B, BCAR3, BCL11A, BDNF, BIRC3, BIRC6, BLTP2, BNIP1, BOD1L1, BRCA1, BRF1, BRSK2, BSDC1, BST2, BTBD9, BTN1A1, BTRC, BUB1, C10orf90, C15orf62, C1QTNF7, C5, CACNA2D3, CAMK2A, CAPRIN1, CASP8AP2, CAVIN2, CBX4, CC2D1A, CCDC171, CCDC175, CCDC178, CCDC186, CCDC87, CCPG1, CCSER1, CD101, CD163L1, CD276, CDC42BPB, CDC42BPG, CDC73, CDK14, CDK5R1, CDT1, CECR2, CELF2, CELF6, CENPN, CEP135, CEP295, CEP350, CEP63, CEP72, CEP83, CERS2, CERS4, CFAP410, CFAP96, CHD1, CHD2, CHD8, CHL1, CHMP1A, CHN2, CHP2, CHRM3, CIC, CILK1, CIT, CLCN3, CLDN19, CLDND1, CLTCL1, CMPK2, CNGB3, COL28A1, COL5A3, COL6A6, CPAP, CPD, CPEB2, CPT2, CREB3L1, CRISP2, CRLF2, CRYBG1, CSDE1, CSNK1D, CSTF2T, CTCF, CTNNA3, CTNNB1, CTSL, CUBN, CUL1, CUL3, CUX2, CYFIP2, CYP26C1, CYRIA, DBF4B, DBX2, DDHD2, DDR2, DDX3X, DDX60L, DESI2, DGKD, DHCR7, DHX15, DHX29, DHX37, DHX57, DIP2A, DIP2C, DIXDC1, DLG5, DLL1, DNAH17, DNAH3, DNMT3A, DOCK1, DOCK11, DOCK2, DOCK5, DOP1A, DOT1L, DPP3, DPP4, DROSHA, DSCAM, DSCAML1, DSG3, DTNA, DVL3, DYNC1H1, DYRK1A, DYSF, EBF3, ECE1, ECM2, EDEM3, EFHB, EIF2AK2, ELMO2, ELOVL2, EML4, EMSY, ENTR1, EP300, EP400, EPB41L3, EPG5, EPHA2, EPHB2, EPM2AIP1, ERBIN, ERI2, ERLIN1, ETFB, ETFBKMT, ETV2, EVC2, EZH1, FAM168B, FAM185A, FAM8A1, FAM91A1, FASTKD4, FBH1, FBN2, FBXO7, FBXW11, FCRL6, FER1L5, FERMT3, FHIP2A, FN1, FOXP1, FPGS, FREM3, FRYL, G2E3, GABBR1, GALNT9, GAREM1, GARIN6, GBA2, GCDH, GGA3, GGNBP2, GIGYF1, GIGYF2, GIT2, GLI2, GLUL, GNAS, GOLGA5, GOLM2, GOPC, GPATCH4, GRAMD2A, GRAMD2B, GRIA2, GRIN2B, GSDMC, HAPLN3, HEATR1, HEATR5B, HECTD1, HECTD4, HFM1, HGF, HIVEP3, HJURP, HMMR, HNRNPAB, HNRNPD, HOXA11, HOXD1, HSPA13, HUWE1, HYKK, IARS1, ICAM1, ICE1, IFI30, IFI44L, IFNA10, IFT88, IGSF3, IL18, IL27, ILF2, INO80, INTS6, INVS, IQGAP2, IRX1, ITGA10, ITGA5, ITGB7, ITPRID1, ITSN1, IZUMO1, JADE2, JAKMIP1, JMJD1C, JUP, KANK1, KAT2B, KATNAL2, KATNIP, KCNAB1, KCNAB3, KCNK7, KDM1B, KDM2A, KDM3A, KDM4B, KDM5B, KDM6B, KHNYN, KIAA0232, KIF11, KIF1B, KIF20B, KIF21A, KLB, KLC1, KLHDC10, KLHL26, KLHL6, KMT2C, KMT5B, KNL1, KRI1, KRT26, KRT32, KRT38, KRT85, KRTAP20-4, LACTB, LAMA2, LAMA3, LAMB4, LARGE2, LBHD1, LDHA, LEO1, LILRB2, LMO1, LMTK3, LOXL3, LRP2, LRRC37A, LRRC7, LRRFIP1, LRRK2, LRRTM2, LRTOMT, LSM14B, LSP1, LSS, LTBP4, LTN1, LZTR1, MAD1L1, MAK, MAP3K19, MCPH1, MDN1, MEAK7, MECP2, MED13L, MED14, MEF2D, MEFV, MELTF, MEMO1, MEOX1, METTL26, MGAT5B, MICAL2, MICU1, MIER1, MINK1, MKI67, MLANA, MPHOSPH8, MRE11, MRGPRX3, MRPL48, MRPL9, MSMO1, MTMR12, MTMR8, MTUS1, MUC12, MUC4, MUC5B, MYH10, MYH2, MYO18A, MYO1A, MYO1E, MYO7B, MYO9B, MYOC, MYT1L, NAA15, NAA20, NACAD, NACC1, NAPRT, NAXD, NAXE, NBEA, NBPF20, NCKAP1, NCR3, NDE1, NDST4, NEB, NEBL, NEFH, NEK3, NF1, NFIA, NFIB, NFKB1, NFKBIL1, NIN, NINL, NIPAL3, NLRP7, NME9, NOL6, NOTCH1, NR2F1, NR3C2, NRG2, NRG4, NRXN1, NSA2, NSUN3, NUAK1, NUDT17, NUDT4, NUDT6, NUDT9, ODAD1, ODF4, OLFM4, OR10Z1, OR1S2, OR2H1, OR2T10, OR4B1, OR4C11, OR4C5, OR4Q3, OR51A2, OR52M1, OR5M1, OR7A10, OSBPL3, OVOL1, P2RX5, PAK4, PARD3B, PASK, PCDHA1, PCSK6, PDE11A, PDE9A, PDGFRA, PDS5A, PDZRN4, PER1, PER2, PER3, PEX6, PFKL, PGPEP1L, PHF2, PINK1, PIPOX, PKD1L2, PKHD1L1, PLAAT3, PLBD2, PLCD1, PLCD4, PLEKHA7, PLEKHO1, PLK4, PLVAP, PLXNA3, PLXNB1, PMCH, PMS1, PNPLA7, POC5, POGZ, POLR2B, POLRMT, POM121, POMGNT1, POMT1, POTEF, POTEH, PPM1D, PPP1R15B, PPP3CA, PPP4R2, PPP6R2, PRDM15, PRKAR1B, PRKCH, PRPF39, PRPF40A, PRR36, PRSS3, PRSS38, PRSS48, PRUNE2, PSMD12, PTCHD4, PTEN, PTK7, PTMS, PTPN13, PTPN3, PTPRR, PTPRZ1, PYHIN1, RAB2A, RAB37, RAB3GAP2, RABGEF1, RACGAP1, RAD21L1, RAD52, RANBP17, RAP2B, RAPGEF2, RAPGEF3, RAPGEF4, RASAL1, RBBP8, RBM19, RC3H1, RELCH, RELN, REPIN1, REXO1, RFX7, RGS2, RHBDL2, RIMS1, RIPPLY1, RMDN2, RNF157, RNF20, RNF213, RNF38, ROCK1, RP1, RPAP1, RPL12, RPS6KA3, RPS6KA5, RPS6KB2, RSPH4A, RSRC1, RTF1, RUNDC1, RUNDC3B, S100G, SAMD9, SAMM50, SAP18, SART3, SBK3, SCARA3, SCN1A, SCN2A, SCN7A, SCN8A, SCNN1D, SCP2, SCUBE2, SCYL1, SDHA, SELP, SEMA6A, SERBP1, SETBP1, SETD5, SH2B1, SH3D19, SH3GL1, SH3KBP1, SHANK2, SHANK3, SIGLEC9, SIK3, SIX2, SKI, SLC11A2, SLC22A11, SLC25A17, SLC25A39, SLC25A40, SLC25A6, SLC29A3, SLC2A11, SLC33A2, SLC38A3, SLC39A5, SLC5A11, SLC6A8, SLC7A7, SLC9D1, SLCO1B3, SLIT2, SMAP2, SMARCA2, SMARCA4, SMARCC2, SMARCE1, SNRPF, SNTA1, SOCS4, SORCS3, SORD, SOX15, SPAG5, SPARCL1, SPAST, SPATA24, SPDYC, SPEN, SPMIP3, SPRED2, SPTBN1, SPTBN4, SPTBN5, SRPK2, ST3GAL6, STAB1, STAG3, STARD10, STARD9, STAT5B, STAU1, STMN4, STXBP1, STXBP5L, SUCLA2, SUCLG2, SUFU, SVIL, SYNE2, SYNGAP1, SYTL3, TAC4, TACC3, TANC2, TBC1D23, TBC1D8B, TBL3, TBR1, TCF12, TCF21, TCF3, TCF4, TCF7L2, TCP1, TECTA, TENM4, TENT5C, TERF2, TEX2, TEX44, TGFBR2, TGM1, TH, THAP11, THSD7A, THSD7B, TIFA, TJP2, TM4SF19, TMEM126B, TMEM39B, TMTC2, TNFAIP3, TNFRSF8, TNRC18, TNRC6B, TOMM70, TOPBP1, TPD52, TPTE, TRAM2, TRAPPC9, TREH, TRIM17, TRIM26, TRIM37, TRIM54, TRIO, TRIP11, TRIP12, TRPM5, TRPM6, TSPAN17, TSPOAP1, TTC13, TTC17, TTK, TTLL5, TTN, TUBGCP6, TUSC1, TXNDC8, TYRP1, TYW5, UBAP2, UBAP2L, UBR5, UBTF, UGGT2, UGT1A7, UNC45B, UNC80, UNC93B1, UPF3B, URAD, URB1, USF3, USP15, USP33, USP45, USP54, USP6NL, UTP6, VCPIP1, VIP, VIPAS39, VPS13B, VSIG10L, VSIG4, VWA2, VWA3A, WDFY3, WDR17, WDR62, WDR7, WNT7B, WWC2, XKR6, XRN1, ZBED11, ZBED8L, ZC3H11A, ZC3H14, ZDHHC11, ZFAND5, ZFHX3, ZFP2, ZMYND11, ZMYND8, ZNF174, ZNF213, ZNF236, ZNF292, ZNF354A, ZNF407, ZNF45, ZNF460, ZNF468, ZNF488, ZNF490, ZNF548, ZNF578, ZNF594, ZNF597, ZNF598, ZNF684, ZNF713, ZNF726, ZNF750, ZNF790, ZNF853, ZP1, ZSCAN26, ZWILCH
